Source: Rummagene, which extracts columns of genes from supplementary tables. Genes are given as human symbols even where the study used another organism, and not in the table's order.

Genes (15): ADAMTS13, F10, F11, F12, F13A1, F2, F5, F7, F8, F9, FGA, GP1BA, ITGA2B, MCFD2, VWF
Column: HAE-31-734.nxml-TABLE_1-Gene

Genes (8): F11, F13A1, F2, F8, F9, ITGA2B, LMAN1, VWF
Column: HAE-31-734-s001.pdf-3-Unnamed_3

Genes (16): ADAMTS13, F12, F2, F5, F7, F8, FGA, FGB, FGG, GP1BA, GP1BB, GP9, ITGA2B, ITGB3, MCFD2, VWF
Column: HAE-31-734-s001.pdf-4-Gene

Genes (6): F10, F11, F5, F7, F8, VWF
Column: HAE-31-734-s001.pdf-109-Unnamed_7

Genes (6): F10, F11, F7, F8, F9, VWF
Column: HAE-31-734-s001.pdf-110-Unnamed_6

Paper: PMC12306924
